Paper: PMC6033283
Source: Rummagene, which extracts columns of genes from supplementary tables. Genes are given as human symbols even where the study used another organism, and not in the table's order.

Column: 13058_2018_978_MOESM4_ESM.xlsx-ER_RT-Gene_1
Caption: The data were quality-filtered resulting in 7 probes and 29 samples removed (**4**)  Table S3. Genes in the k-top scoring pairs predictors. (XLSX 24 kb)
Genes (117): AURKA, CENPN, TK1, MCM6, HOXC13, MRPL19, BIRC5, RGS1, GIMAP7, RAB25, LTA, SPP1, ZPR1, PIK3CD, LBR, CCT6A, RGS4, SNX7, BLM, IRAG2, TMEM191B, LAMP2, GAPDH, IRF8, LYL1, LTN1, SUMO1, TTYH3, DNMT3B, TPM3, MCM10, SNX8, ALYREF, OSMR, BIN1, DSG2, C1orf116, NRROS, CXCR4, SLC39A14, TRERF1, GART, PRC1, PVALB, PSMC4, DTL, PGAM1, TYMS, CCL19, TNFRSF1B, OSTCP2, ARPC1B, CENPA, KIF20A, ERBB2, PRKCA, CTSK, REC8, EEF1B2, MKI67, CLTC, RFC4, TFRC, CDT1, MET, LCP1, RAD51, SPC25, SLC3A2, ACTG1, SERPINE2, CD68, PTGER4, HPRT1, MYO10, EMP3, FLI1, TAF9, PTGDS, ABL1, CCR7, GPSM3, CBX2, BUB1B, IL7R, RNFT1, STARD3, ASF1B, PRKX, SRD5A1, RASSF2, PGK1, OSTC, STAT1, EXOC2, RPS15A, AIDA, SF3A1, TOMM5, SERP1, ACTB, RPLP0, GINS3, COBL, RAB15, LGALS9, PNP, BCAR3, HELLS, GINS2, CD300A, CDK1, RBMS1, PGR, HIF1A, TUBB, RPL18A

Column: 13058_2018_978_MOESM4_ESM.xlsx-ER_RT-Gene_2
Caption: The data were quality-filtered resulting in 7 probes and 29 samples removed (**4**)  Table S3. Genes in the k-top scoring pairs predictors. (XLSX 24 kb)
Genes (114): SYBU, MTRF1, CXCL12, ZSWIM8, MRTFB, MYO15B, HLA-DQA1, SYTL4, GLRX3, HLA-DQB1, TRPS1, FGR, PLEKHO2, ARHGAP15, ARHGAP24, SPATA18, SLC9A9, BRCA1, WRAP53, C11orf52, KRT86, MSL3, ZNF680, KIF16B, GUSB, PI16, NFIL3, SLC29A4, PXMP4, RELA, ST3GAL5, RELL1, MAN1C1, RNLS, ESR1, DNAJB9, ITPR1, CST3, JUN, PBX3, EPAS1, PLCB2, BTRC, FAAH2, CPE, PUM1, C3, UCHL1, ENTPD1, HOOK1, MLLT6, DENND1B, BTG2, HLA-DQA2, ACSS1, JAML, BRCA2, CPNE1, PTPN1, MYO5C, DCN, EGFL6, TSPAN13, RERE, PGCKA1, CIPC, CLK1, AR, SLC22A4, DNAJB4, MBOAT1, RAPH1, SEPTIN6, SLC24A1, ATM, PDCD4, ADH1B, APBB1IP, GALC, SLC2A6, FZD2, ELAPOR2, EFNA1, ABI3BP, LCOR, IRF1, AUTS2, TBX2, GOLM2, DCBLD1, CES1, HDAC1, BCL2, MSRA, ELOVL5, TPK1, TUT7, VAMP7, TTLL3, SDHD, FOXA1, HNRNPA1, ACCS, BATF, TTC8, SDHAF3, HBA1, CCDC34, PRKCB, HGF, RBPMS, ZFP14, DNALI1, ARPIN

Column: 13058_2018_978_MOESM4_ESM.xlsx-ER_RT--Gene_1
Caption: The data were quality-filtered resulting in 7 probes and 29 samples removed (**4**)  Table S3. Genes in the k-top scoring pairs predictors. (XLSX 24 kb)
Genes (117): CCR7, BUB1B, TYMS, PIK3CD, EFNA1, PVALB, LTA, RELA, GINS2, ARPC1B, ARHGAP15, ENTPD1, ACTB, OSMR, HLA-DQB1, CXCL12, SRD5A1, GALC, RASSF2, APBB1IP, SLC29A4, TNFRSF1B, DCBLD1, LCP1, PRKX, CBX2, CPE, AIDA, CPNE1, SDHD, SPC25, NRROS, GUSB, LTN1, VAMP7, CES1, UCHL1, HOXC13, DNMT3B, MSRA, EXOC2, MKI67, PTGDS, AURKA, RPS15A, CD68, PRKCA, CENPN, MRPL19, EEF1B2, DTL, CDK1, SNX8, TK1, TUBB, IRF1, EMP3, KIF20A, RGS1, FLI1, C1orf116, PNP, JUN, ACTG1, LGALS9, PGK1, SLC2A6, HELLS, CXCR4, MCM6, IRF8, FGR, MSL3, PLEKHO2, RBPMS, HLA-DQA2, SERPINE2, RBMS1, MYO10, HGF, HBA1, CCL19, GAPDH, SLC9A9, CENPA, GDPD5, LAMP2, LBR, JAML, TPK1, PTGER4, MLLT6, ARPIN, C3, TFRC, HLA-DQA1, ADH1B, RAB15, GIMAP7, GINS3, DCN, MCM10, GPSM3, SPP1, AUTS2, ABI3BP, EGFL6, TPM3, SEPTIN6, BIRC5, HIF1A, TTYH3, HPRT1, IL7R, EPAS1, PRKCB, STAT1

Column: 13058_2018_978_MOESM4_ESM.xlsx-ER_RT--Gene_2
Caption: The data were quality-filtered resulting in 7 probes and 29 samples removed (**4**)  Table S3. Genes in the k-top scoring pairs predictors. (XLSX 24 kb)
Genes (112): BLM, CST3, RFC4, HDAC1, BRCA2, BTG2, FOXC1, ESR1, SLC39A14, FOXA1, TTLL3, IRAG2, BTRC, SUMO1, RPLP0, ERBB2, CTSK, PTPN1, BCAR3, SF3A1, PI16, TBX2, DNAJB9, LCOR, ASF1B, KIF16B, CIPC, PGR, RERE, ATM, TMEM191B, AR, DENND1B, PDCD4, ZSWIM8, TOMM5, SLC3A2, OSTCP2, MYO5C, REC8, ITPR1, SDHAF3, ELAPOR2, CCT6A, ZFP14, TAF9, RNFT1, SNX7, ABL1, KRT86, FZD2, SYTL4, MYO15B, DNALI1, STARD3, ZPR1, MBOAT1, TSPAN13, PUM1, RNLS, SLC22A4, HNRNPA1, SERP1, TTC8, SLC24A1, DSG2, C11orf52, RELL1, PSMC4, BIN1, MTRF1, RAD51, WRAP53, COBL, CLK1, MET, MAN1C1, ALYREF, ZNF680, MRTFB, BCL2, DNAJB4, ST3GAL5, LYL1, BATF, ARHGAP24, CCDC34, GART, OSTC, ACSS1, NFIL3, PGCKA1, TRERF1, TRPS1, PLCB2, TUT7, GOLM2, RAPH1, HOOK1, PXMP4, FAAH2, SPATA18, ELOVL5, BRCA1, PBX3, RAB25, ACCS, CDT1, RGS4, SYBU, CLTC, CD300A

Column: 13058_2018_978_MOESM4_ESM.xlsx-ER-RT-Gene_1
Caption: The data were quality-filtered resulting in 7 probes and 29 samples removed (**4**)  Table S3. Genes in the k-top scoring pairs predictors. (XLSX 24 kb)
Genes (107): GINS3, OSTCP2, RAD51, FLI1, TOMM5, CCT6A, RELL1, JUN, PRKCA, SLC29A4, TFRC, MKI67, CD300A, STARD3, GINS2, EPAS1, ELAPOR2, PXMP4, GUSB, RELA, CENPA, BCAR3, TUBB, DENND1B, KIF16B, EGFL6, CTSK, SPATA18, SLC2A6, ABI3BP, GLRX3, FGR, SDHD, RAB25, CES1, EXOC2, PI16, PNP, PGK1, RPLP0, CENPN, KIF20A, CPE, TUT7, MCM10, C1orf116, EFNA1, PGCKA1, DCBLD1, C11orf52, ARPC1B, PIK3CD, CXCL12, SEPTIN6, RGS1, ABL1, PGAM1, SUMO1, ENTPD1, ZPR1, CBX2, AURKA, NRROS, ELOVL5, CDK1, SPC25, DNAJB9, ESR1, NFIL3, LCOR, SNX8, CXCR4, HOXC13, RGS4, PSMC4, ERBB2, MET, DNAJB4, BTRC, RPL18A, ARHGAP24, RPS15A, ITPR1, SNX7, ADH1B, TTYH3, HIF1A, ZFP14, GALC, MSRA, IL7R, BRCA1, SERP1, ACCS, CLK1, ZNF680, LBR, BTG2, TBX2, HLA-DQA2, DCN, HBA1, GDPD5, OSTC, HELLS, DNMT3B, SYTL4

Column: 13058_2018_978_MOESM4_ESM.xlsx-ER-RT-Gene_2
Caption: The data were quality-filtered resulting in 7 probes and 29 samples removed (**4**)  Table S3. Genes in the k-top scoring pairs predictors. (XLSX 24 kb)
Genes (106): HNRNPA1, BCL2, BIRC5, TYMS, MTRF1, ACSS1, LCP1, MRTFB, PRC1, PLEKHO2, SLC24A1, SRD5A1, ARPIN, MYO15B, IRF8, CD68, RERE, SLC22A4, PRKX, ALYREF, TK1, GAPDH, RNFT1, HDAC1, PGR, CCR7, CCL19, HLA-DQB1, TRPS1, DTL, RAB15, RAPH1, TTC8, SLC39A14, LGALS9, BIN1, HPRT1, MLLT6, PDCD4, AUTS2, SF3A1, SPP1, RFC4, FOXA1, BUB1B, WRAP53, TMEM191B, TSPAN13, EEF1B2, BATF, MRPL19, DSG2, MYO5C, JAML, ST3GAL5, PUM1, CDT1, FAAH2, SERPINE2, RASSF2, KRT86, PLCB2, RBPMS, REC8, FZD2, CCDC34, IRF1, SDHAF3, RNLS, HLA-DQA1, HGF, MCM6, SYBU, TNFRSF1B, PTGER4, SLC9A9, LTA, PTGDS, FOXC1, MSL3, CPNE1, TRERF1, GPSM3, COBL, VAMP7, MBOAT1, GIMAP7, APBB1IP, CLTC, TTLL3, RPLP0, ZSWIM8, MYO10, PBX3, AR, CST3, LYL1, STAT1, PRKCB, PVALB, RBMS1, UCHL1, ASF1B, ARHGAP15, SLC3A2, GOLM2

Column: 13058_2018_978_MOESM4_ESM.xlsx-ER-RT--Gene_1
Caption: The data were quality-filtered resulting in 7 probes and 29 samples removed (**4**)  Table S3. Genes in the k-top scoring pairs predictors. (XLSX 24 kb)
Genes (102): CDT1, PGR, WRAP53, ZPR1, PUM1, SDHD, TTLL3, SNX7, PNP, JUN, SPP1, LAMP2, PRKCA, SYBU, ZNF680, GUSB, CBX2, TOMM5, FOXC1, OSTC, C11orf52, C1orf116, TTC8, BCAR3, TRPS1, SERP1, HOOK1, DCBLD1, PDCD4, RAPH1, CCDC34, ARPIN, HLA-DQA2, TBX2, GALC, HOXC13, DNAJB9, EFNA1, SRD5A1, DENND1B, MCM10, COBL, CLK1, SLC29A4, TAF9, BUB1B, RNFT1, BIRC5, NFIL3, GART, SUMO1, KIF20A, CCT6A, ELOVL5, MCM6, SPATA18, HPRT1, ACTG1, MRPL19, SLC24A1, OSTCP2, SLC2A6, MTRF1, DNAJB4, RAB25, TUT7, VAMP7, RPLP0, AUTS2, TK1, SLC39A14, EPAS1, PGK1, OSMR, ALYREF, BIN1, CES1, AURKA, RBPMS, RPS15A, MET, GINS3, SLC3A2, FZD2, PXMP4, MYO10, KRT86, RELA, MSRA, RERE, ZSWIM8, CENPN, MSL3, RPL18A, HIF1A, MBOAT1, MYO5C, GINS2, RGS4, SERPINE2, GAPDH, DSG2

Column: 13058_2018_978_MOESM4_ESM.xlsx-ER-RT--Gene_2
Caption: The data were quality-filtered resulting in 7 probes and 29 samples removed (**4**)  Table S3. Genes in the k-top scoring pairs predictors. (XLSX 24 kb)
Genes (102): RELL1, EMP3, DCN, HLA-DQB1, ABI3BP, EGFL6, CPNE1, ESR1, CCL19, TPM3, ADH1B, PI16, ZFP14, BTRC, TTYH3, MLLT6, CD300A, ENTPD1, CST3, SF3A1, PTPN1, BLM, BRCA1, SEPTIN6, ATM, CENPA, LBR, LCOR, HELLS, LYL1, TRERF1, PTGER4, ACSS1, GPSM3, MKI67, FAAH2, LCP1, GDPD5, GIMAP7, CLTC, UCHL1, PLCB2, LGALS9, BRCA2, C3, CCR7, SDHAF3, NRROS, RBMS1, PRKCB, DTL, CD68, FGR, SPC25, MAN1C1, PLEKHO2, STAT1, RGS1, TSPAN13, SLC9A9, STARD3, CXCR4, MYO15B, ITPR1, PTGDS, ARHGAP15, RASSF2, TPK1, BCL2, RAD51, LTA, FLI1, DNALI1, AR, ST3GAL5, TUBB, IRF8, REC8, CPE, PVALB, PIK3CD, TNFRSF1B, IRAG2, PRKX, PSMC4, KIF16B, HLA-DQA1, BTG2, IL7R, ERBB2, ARHGAP24, CDK1, ELAPOR2, FOXA1, IRF1, EXOC2, APBB1IP, CTSK, JAML, BATF, SNX8, HDAC1
